Paper: PMC2881397
Source: Rummagene, which extracts columns of genes from supplementary tables. Genes are given as human symbols even where the study used another organism, and not in the table's order.

Column: btq213.nxml--Marker
Caption: selected 14 benchmark loci frequently amplified in breast cancers through the manual literature search. **Table 1**  Benchmark set of breast cancer markers selected for validation of real data, annotated by gene name, genomic locus and the set of components exhibiting amplification at the given markerBRCA2ESR2BRCA1,ERBB2STAT5A,STAT5BGRB7CEA
Genes (7): PGR, ESR1, CCND1, PIK3CA, MUC1, PTEN, EGFR

Column: btq213.nxml--Marker_1
Genes (5): ESR2, STAT5B, BRCA2, ERBB2, GRB7
